Gene lists read by software from the paper's tables and supplementary files (Rummagene). Names were converted to human gene symbols, whatever the organism studied; row order is not kept.

Genes (21): ANKRD1, AQP5, ASB4, C17orf78, CACNA2D2, CALB1, CNTNAP3B, CT83, GABRG3, GPRC6A, HS3ST5, IGF2, L1TD1, NELL1, NRAP, SERPINA7, SHISA3, SLC13A2, TMEM40, VWA5B2, ZNF556
Column: ADVS-11-2405395-s002.pdf-1-Ensembl_ID; ADVS-11-2405395-s002.pdf-1-Gene

Paper: PMC11600262
